Gene lists read by software from the paper's tables and supplementary files (Rummagene). Names were converted to human gene symbols, whatever the organism studied; row order is not kept.

Genes (629): AAK1 ABCA4 ABCB1 ABCB4 ABCB7 ABCC8 ABCD2 ABHD16A ABL2 ABLIM1 ACAN ACBD3 ACP4 ACSBG2 ACTN2 ADAM12 ADAMTS14 ADAMTS2 ADD2 ADGRB3 AFG3L2 AGAP3 AGGF1 AHNAK AHNAK2 AIF1 ALOX15B ALPL AMACR AMOT AMOTL2 AMTN ANAPC1 ANAPC2 ANKMY1 ANKRD11 ANKRD63 AOC3 AOX1 AP2B1 AQP11 AQP6 ARHGAP24 ARHGAP28 ASB15 ASCL2 ASH1L ASNS ATAD3C ATP13A5 ATP2B1 ATP2B2 ATP6V1G3 ATP7B ATRN AXDND1 B3GAT3 BAIAP2 BAP1 BBS7 BCAR3 BCR BECN1 BEND7 BEST3 BEX3 BICD1 BIN1 BOC BRSK1 BTBD17 BTLA C1orf52 C1orf87 C2 C8orf82 CACNA1I CAMTA2 CANX CAPN3 CAPRIN2 CASP10 CASP2 CASS4 CATSPER1 CCDC136 CCDC178 CCL7 CCNG1 CCNI2 CD180 CDC25B CDH3 CDRT15 CELSR2 CENPE CEP162 CFAP20DC CFAP36 CFAP65 CHCHD5 CHD2 CHD3 CHD5 CHD6 CHD7 CHD8 CHIC1 CHUK CIAPIN1 CLCA2 CLTC CMBL CMYA5 COBLL1 COCH COL10A1 COL3A1 COL6A3 COL6A5 COL6A6 COMMD10 CORT CPOX CRIPT CSF1 CSMD2 CSTF2T CTNNA2 CUBN CUL7 CUX1 CWH43 CYP27B1 CYP2A6 CYP2U1 DAGLB DCAF12 DCHS1 DCTN4 DCXR DDIT4 DDO DDX28 DDX50 DEFB131A DENND2B DENND3 DEPDC7 DHRS4L2 DHRS9 DHX57 DIAPH3 DISC1 DKK3 DLC1 DLG5 DMBT1 DNAAF1 DNAH2 DNAH9 DNAJC21 DNAJC3 DOCK7 DOT1L DPH2 DSTYK DTWD2 EAF2 EEF2KMT EFCAB13 EGFLAM EIF2AK3 EIF5 EIF5B ELAVL1 EML4 EN2 ENPP7 EPAS1 EPCIP EPHA7 EPPIN EPS8L2 ERMARD FAF1 FAM171B FAM90A1 FARS2 FASN FAT1 FBN1 FBN2 FBN3 FBXO41 FCGBP FGFR4 FKBP10 FLG FLG2 FLII FLT4 FNBP4 FOXA2 FOXRED2 FPR3 FRYL FSIP1 FSIP2 FUBP3 FUT1 FZD4 G6PD GADL1 GALNS GAP43 GBF1 GGT6 GIGYF2 GIPR GJA10 GJB6 GJC2 GLE1 GLI3 GLUD2 GNAS GNRHR GPM6A GPR108 GPT2 GRIA1 GRIA4 GRIK2 GRN GSPT1 GUCY1A1 GUCY1A2 GUCY2D GXYLT1 HDHD3 HECTD1 HFM1 HIF1A HSPA1L HVCN1 IFNL1 IFRD2 ILRUN INF2 INHBB INO80D INPP4B INSIG1 INTS7 ITGA1 ITGA2 ITGB1 ITGB1BP1 ITSN2 JAG2 JAKMIP1 JCAD JMJD1C JUP KAT8 KATNIP KBTBD12 KCND3 KCNH1 KCNH2 KCNQ3 KCTD7 KCTD8 KDM3B KDM5B KDM5C KHDRBS2 KIAA1614 KIF12 KIF15 KIF27 KLB KMT2E KNDC1 KNTC1 KRT33A KRT5 KRTAP6-3 LATS1 LCP2 LDB1 LDLR LGALS13 LIMD1 LIMK1 LIPH LMAN2L LMTK2 LONRF3 LRCH2 LRFN2 LRFN5 LRRC8B LTB4R LY96 LYG1 MAF MAN1A2 MAPK8IP2 MARK3 MASP2 MAZ MBD1 MCM7 MED13L MED25 MEN1 METTL16 MIB1 MIDEAS MINDY1 MKS1 MME MMP1 MN1 MROH9 MSN MSRB3 MTMR4 MTMR8 MTO1 MTOR MTUS2 MUC12 MUC17 MUC19 MUC22 MYBPC2 MYBPC3 MYH7B MYH8 MYLK MYO1F MYO5B NAGPA NANOGNB NAPB NBAS NBEA NCF4 NCOA2 NDRG1 NEB NEFH NEO1 NFE2L3 NIBAN2 NIPAL3 NIPBL NLGN3 NNT NOS2 NPAS2 NPBWR2 NPIPB15 NQO1 NRIP1 NSUN5 NUP160 NWD1 OPN4 OPRPN OR10S1 OR52R1 OR6C70 OR7G3 OR8D2 OSGEP OTOGL OTOR PABPC1L PAK3 PANK2 PARD6B PAX1 PBRM1 PCDH19 PCDHB7 PCNT PDE2A PDGFC PDK2 PEX13 PFKFB1 PGLYRP4 PHEX PI4KA PICALM PID1 PIGK PIK3C2G PIK3CA PIWIL4 PKHD1L1 PKP2 PLEK2 PLEKHM3 PLXDC2 PMVK PNLIPRP1 PNPLA8 PODN POP1 POP4 PPFIA1 PPP1R9A PPP2R2A PRDM2 PRDM9 PREX1 PRG3 PRKD2 PRRC2A PRSS22 PRSS48 PRXL2A PSD4 PSMD5 PTCHD4 PTGER4 PTGES2 PTPN14 PTPRF PTPRU R3HCC1L RAB26 RAB2B RAD51B RASA3 RASGRP1 RBX1 RELN RERE RNF135 RNF20 RNF25 RNF26 RNF43 RNH1 RP1L1 RPA1 RRAGB RRN3 RUFY1 RYR2 S1PR5 SALL2 SAMM50 SAMSN1 SARM1 SART3 SATB1 SCAF11 SCRIB SDK2 SDR42E1 SEC14L3 SEL1L3 SERINC1 SERINC4 SERINC5 SESN1 SETD1B SF3B1 SFRP1 SHMT1 SI SKAP2 SLC12A1 SLC12A6 SLC18A3 SLC23A1 SLC23A2 SLC26A5 SLC34A3 SLC38A4 SLC43A1 SLC4A4 SLC4A8 SLC8A2 SLIT1 SMAD2 SMAD6 SMIM30 SNRNP25 SNTG2 SNX31 SOX1 SP2 SPACA7 SPATA31F1 SPECC1 SPEM2 SPP1 SPPL2A SPRYD3 SPTB SPTBN2 SRRM2 SRSF1 ST6GALNAC2 ST6GALNAC3 STAG1 STK39 SUPT6H SUSD4 SYCP2 SYNE2 SYNPO TAF1 TANK TBC1D4 TBX3 TBXT TDRD5 TEAD2 TENM2 TET2 TEX2 TG THAP4 THAP9 THOP1 TICAM2 TMEM131L TMEM132A TMEM256 TMEM88 TMPRSS11A TMPRSS15 TMPRSS9 TNK1 TNK2 TNR TNRC6A TPBGL TPH1 TPM4 TRAF5 TRAPPC2 TRAPPC5 TRAPPC9 TRIM58 TRIM8 TRIP13 TRMT1L TRPC4 TRPM3 TSC1 TSHZ3 TSPOAP1 TTN TTYH1 UBE2U UBR3 UGT8 ULK2 UNC13D UPB1 UPP2 USHBP1 USP11 USP44 USP49 UVSSA VANGL2 VHL VIRMA VPS13A VPS33A WDR59 WDR7 WDR70 WDR83 WDR90 WFDC2 WNT2 WNT3A WRNIP1 XIRP2 YJU2B YME1L1 YPEL3 ZBTB16 ZBTB41 ZDHHC18 ZFAT ZFP69B ZNF195 ZNF254 ZNF257 ZNF280B ZNF404 ZNF429 ZNF493 ZNF536 ZNF559 ZNF578 ZNF600 ZNF623 ZNF626 ZNF678 ZNF679 ZNF680 ZNF697 ZNF708 ZNF714 ZNF724 ZNF729 ZNF786 ZNF816 ZNF850 ZNF90 ZNF91 ZNF93 ZP1 ZSWIM4 ZYG11A
Column: 41586_2024_8507_MOESM3_ESM.xlsx-Table_S1_MAF-Hugo_Symbol

Genes (109): ABCB1 ABHD16A ACAN AGGF1 AHNAK2 AMACR AMOTL2 ANKMY1 AP2B1 ASH1L ATP2B1 BAP1 BBS7 BECN1 BEND7 BIN1 C2 CAMTA2 CAPN3 CAPRIN2 CFAP36 CHD6 CMYA5 CSTF2T CUBN CUX1 CYP27B1 DAGLB DCAF8 DDIT4 DHRS9 DKK3 DLC1 DNAJC3 DOCK7 DTWD2 EFCAB13 EIF2AK3 FAF1 FAM90A1 FLII G6PD GPT2 GSPT1 INPP4B ITSN2 KDM5B KDM5C KMT2E LATS1 MAF MARK3 MASP2 METTL16 MME NCF4 NDRG1 NEB NNT NRIP1 NSUN5 PABPC1L PANK2 PARD6B PBRM1 PDK2 PICALM PIK3CA PNPLA8 PODN PPFIA1 PRDM2 PRKD2 PRRC2A PTGES2 PTPN14 RAB2B RNF20 RNF26 RPA1 RRN3 SERINC1 SF3B1 SHMT1 SLC34A3 SLC4A4 SMAD2 STK39 TBX3 THAP4 THAP9 TMEM256 TNK1 TNK2 TNRC6A TPM4 TRAPPC9 TRIM8 UBR3 ULK2 USP11 VANGL2 VHL VIRMA WDR70 YJU2B YPEL3 ZNF280B ZNF786
Column: 41586_2024_8507_MOESM4_ESM.xlsx-In_Vitro-Hugo_Symbol

Genes (72): ADA ADGRG1 ANGPT1 ANGPT2 ARG1 CA9 CCL17 CCL19 CCL20 CCL23 CCL3 CCL4 CD244 CD27 CD28 CD4 CD40 CD5 CD70 CD83 CD8A CRTAM CX3CL1 CXCL1 CXCL10 CXCL11 CXCL12 CXCL13 CXCL5 CXCL8 CXCL9 DCN EGF FASLG FGF2 GZMA GZMB GZMH HGF ICOSLG IL10 IL12RB1 IL13 IL15 IL18 IL2 IL33 IL4 IL5 IL6 IL7 KIR3DL1 KLRD1 LAG3 LAMP3 MMP12 MMP7 NCR1 NOS3 PDCD1 PGF PTN TEK TNF TNFRSF12A TNFRSF21 TNFRSF4 TNFRSF9 TNFSF10 TNFSF12 TNFSF14 VEGFA
Column: 41586_2024_8507_MOESM5_ESM.xlsx-Table_S3_Olink_Analysis-Cytokine

Genes (5): BAP1 KDM5C PBRM1 PIK3CA VHL
Column: 41586_2024_8507_MOESM10_ESM.xlsx-2d-Mutation

Genes (36): ANGPT1 ANGPT2 ARG1 CCL17 CCL19 CCL23 CD244 CD27 CD28 CD40 CD70 CX3CL1 CXCL1 CXCL10 CXCL12 CXCL13 CXCL5 CXCL9 EGF FASLG GZMA GZMB GZMH HGF ICOSLG IL15 IL18 IL33 IL7 LAG3 NCR1 PDCD1 TNF TNFRSF4 TNFSF10 VEGFA
Column: 41586_2024_8507_MOESM10_ESM.xlsx-2f-Protein

Paper: PMC11903305
